Paper: PMC8568437
Source: Rummagene, which extracts columns of genes from supplementary tables. Genes are given as human symbols even where the study used another organism, and not in the table's order.

Column: medi-100-e27428.nxml--TF
Caption: inflammatory response, and wounding response. Meanwhile, on the basis of NCBI and UCSC database, 10**4**  Co-expression gene modules of some TFsTCF3POU2F1SP1ZEB1STAT1MEF2ASTAT5APAX5STAT3CEBPA
Genes (10): CEBPA, MEF2A, PAX5, POU2F1, SP1, STAT1, STAT3, STAT5A, TCF3, ZEB1

Column: medi-100-e27428-s003.xls-Sheet1-TF
Caption: Supplemental Digital Content
Genes (116): AHR, ARID5B, ARNT, ATF2, ATF6, BACH1, BACH2, BPTF, CDC5L, CEBPA, CEBPB, CREB1, CUX1, DDIT3, E2F1, E2F2, E2F3, E2F4, E2F5, EGR1, EGR2, EGR3, ELK1, EP300, ESR1, FOXC1, FOXD1, FOXD3, FOXF2, FOXI1, FOXJ2, FOXL1, FOXO1, FOXO3, FOXO4, GATA1, GATA2, GATA3, GATA6, HERPUD1, HLF, HNF1A, HNF4A, HSF1, HSF2, IL10, IRF1, IRF7, JUN, KLF12, LHX3, LMO2, MEF2A, MEIS1, MYB, MYC, MYOD1, MZF1, NF1, NFE2, NFE2L1, NFIL3, NFKB1, NFYA, NKX2-2, NKX3-1, NKX6-1, NR2F1, NR2F2, NR3C1, PATZ1, PAX2, PAX5, PAX6, PBX1, PLAU, POU2F1, POU2F2, POU3F1, POU3F2, PPARG, REL, RELA, REST, RFX1, RORA, RREB1, RUNX1, SOX9, SP1, SREBF1, SRF, SRY, STAT1, STAT2, STAT3, STAT4, STAT5A, STAT5B, STAT6, TAL1, TBP, TCF3, TCF4, TFAP2A, TFAP2C, TFAP4, TLX2, TP53, USF1, VSX2, XBP1, YY1, ZBTB6, ZEB1, ZIC2

Column: medi-100-e27428-s012.xls-Sheet1-Unnamed_0
Caption: Supplemental Digital Content
Genes (60): AHR, ARNT, ATF6, CEBPA, CEBPB, CREB1, CUX1, DDIT3, E2F1, ESR1, FOXC1, FOXJ2, FOXL1, FOXO1, FOXO3, FOXO4, GATA1, GATA2, HERPUD1, HLF, HNF1A, HNF4A, IRF1, IRF7, LMO2, MEF2A, MEIS1, MYB, MYC, MZF1, NF1, NFE2L1, NFYA, NR2F1, NR3C1, PATZ1, PAX5, PAX6, POU2F1, POU3F2, RFX1, RORA, RUNX1, SP1, SREBF1, SRF, STAT1, STAT3, STAT4, STAT5A, TBP, TCF3, TCF4, TF, TFAP2A, TLX2, TP53, USF1, YY1, ZEB1
